Paper: PMC13621893
Gene lists read by software from the paper's tables and supplementary files (Rummagene). Names were converted to human gene symbols, whatever the organism studied; row order is not kept.

Column: v1.xml-Table_1-Gene
Genes (35): DDX1, DDX10, DDX17, DDX18, DDX19B, DDX20, DDX21, DDX23, DDX25, DDX28, DDX39B, DDX3X, DDX4, DDX41, DDX46, DDX47, DDX5, DDX50, DDX52, DDX53, DDX59, DDX6, DHX15, DHX16, DHX30, DHX36, DHX37, DHX38, DHX8, DHX9, EIF4A1, EIF4A2, EIF4A3, RIGI, SKIC2
